Source: Rummagene, which extracts columns of genes from supplementary tables. Genes are given as human symbols even where the study used another organism, and not in the table's order.

Genes (8): ARHGEF38 CDK14 COL9A2 RAPGEF5 SLC1A7 SLC4A4 TDRD3 TTLL1
Column: 12864_2016_Article_2511.nxml--PCG
Caption: for putative candidate genes (PCG), which are represented in Tables 3, 4, 5 and **6**  Genomic regions associated with the omega-3 and omega-6 fatty acids, and the omega-6/omega-3 ratio in the Longissimus thoracis muscle of Nellore1.14GPR98-c-LOC1003001751.68BCAR3RNF17RALYLADTRP1.11ZNF326POLR2MTTLL5MR1LOC505383

Genes (9): ADGRV1 ADTRP BCAR3 MR1 POLR2M RALYL RNF17 TTLL5 ZNF326
Column: 12864_2016_Article_2511.nxml--Variance_explained_SNP_window

Paper: PMC4784275
